Paper: PMC6696679
Gene lists read by software from the paper's tables and supplementary files (Rummagene). Names were converted to human gene symbols, whatever the organism studied; row order is not kept.

Column: 12979_2019_160_MOESM6_ESM.xlsx-Ark1-Transcript_ID
Caption: A total of 3344 (13%) genes were differentially expressed (P < 0.05); of these, **6**  List of significantly differentially expressed genes between neovascular AMD with and without subretinal fibrosis. (XLSX 47 kb)
Genes (586): ABHD18, ABHD2, ACAP2, ADAM17, ADAM28, ADD3, ADIPOR1, ADPGK, AFF1, AGFG1, AGPS, AHCTF1, AHR, AIM2, AKAP9, ALG13, AMFR, ANAPC4, ANGPTL1, ANKLE2, ANKRA2, ANKRD10, ANKRD49, ANKRD63, ANP32B, AOAH, APPL1, ARF4, ARHGAP12, ARHGAP15, ARHGAP24, ARHGAP26, ARMC8, ARPC2, ASAP1, ASH1L, ATF4, ATF6, ATOSA, ATP10D, ATP11B, ATP2B1, ATP8B4, ATR, ATRAID, ATXN7L3B, B3GALT2, B4GALT1, BANK1, BAZ1A, BCLAF1, BLTP1, BMP2K, BNIP2, BRD10, BRWD1, BRWD3, BTAF1, BZW1, C3orf38, C9orf72, CA5B, CACUL1, CAMK2D, CAND1, CAPZA1, CARF, CASD1, CASP8AP2, CBL, CCDC59, CCDC88A, CCL13, CCNDBP1, CCNJ, CCNL1, CD24, CD300A, CD69, CDC27, CDK17, CELF1, CENPC, CEP120, CHIC2, CHMP3, CLDND1, CLEC12B, CLEC2B, CLHC1, CLIC2, CLK1, CNEP1R1, CNOT7, COG3, COMMD3-BMI1, COMMD9, COPB1, COPS2, COX17, CPD, CPEB4, CPSF6, CPSF7, CREB1, CREBRF, CREBZF, CRYBG3, CSGALNACT2, CSNK1A1, CSNK1G3, CUL5, CYB5R4, CYP2B6, CYRIB, DCAF16, DDX28, DDX3X, DDX60L, DECR1, DENND4A, DENND4C, DENND6A, DERL1, DHX15, DHX36, DHX40, DHX9, DMTF1, DMXL1, DPP4, DPP8, DRAM2, DTX4, DYRK1A, DZIP3, EEF1AKMT2, EIF1AX, EIF2A, EIF2AK2, ELOC, ELP2, EMC7, EML4, ENPP4, EPC1, EPC2, EPS15, ERBIN, ETFDH, EWSR1, FAM135A, FAR1, FBXL17, FBXO11, FBXO7, FCRL1, FGFBP1, FGR, FIG4, FMR1, FNIP1, FOXD4L6, FOXN2, FRG1, FRS2, FTH1, FUCA2, FYN, G2E3, GAB3, GAGE12C, GAGE12F, GAGE12H, GAGE12J, GAGE2C, GATAD1, GCA, GCC2, GINM1, GLS, GM2A, GNAO1, GNPAT, GOLGA6L2, GPBP1L1, GPCPD1, GRK3, GSTO1, H1-3, H2AC11, H2AC17, H3-3A, HACD2, HBP1, HBS1L, HEATR5B, HECTD1, HERC4, HIF1A, HIPK1, HLA-DPA1, HLA-DPB1, HMGN2, HNRNPA1, HNRNPA2B1, HNRNPA3, HNRNPK, HNRNPU, HRH1, HSD17B11, HSP90AB1, IDI1, IDS, IFIT5, IKZF5, ILF3, INIP, INPP5F, IPMK, IQGAP2, IRF2BP2, ITCH, ITGA4, ITPRID2, JAK2, JMJD1C, KAT2B, KCNJ13, KCTD20, KDM6A, KDM7A, KIAA0232, KIAA1586, KLF10, KLF12, KLRC4-KLRK1, KLRF1, KRTAP10-6, KRTAP20-1, KRTAP5-2, KRTAP6-2, LAS1L, LCE4A, LETMD1, LOC101060445, LOC647264, LSM8, LY6G6C, LY96, LYPLAL1, MAN1A1, MAN1A2, MANBA, MAP2K4, MAP3K2, MAP3K8, MAP4K5, MARCHF5, MARCHF6, MASTL, MBNL3, MDM2, MED13, MED13L, MEF2A, METTL21A, METTL3, MFN1, MFN2, MIER1, MIS18BP1, MKLN1, MMD, MORC3, MPC2, MRE11, MRGPRD, MRPL47, MRS2, MS4A1, MS4A4E, MTMR10, MTREX, MTRF1L, MTSS1, MYO5A, MYSM1, N4BP2L1, NAP1L1, NAP1L5, NAPG, NBPF19, NCOA3, NDUFB3, NDUFV2, NECAP1, NECAP2, NFE2L3, NFIC, NFKBIZ, NGLY1, NHLRC2, NHLRC3, NKG7, NKTR, NME8, NPIPB15, NR2C2, NR4A2, NRAS, NRIP1, NSD1, NUDT13, NUFIP2, NUP107, NUP153, OGA, OGT, OPA1, OR5D14, OR5F1, OR7C1, OR9G1, OR9I1, ORC2, ORC3, ORMDL1, OSBPL9, OTUD1, P2RX4, PABIR2, PABPC1, PAN3, PANK3, PAPOLA, PARN, PARP6, PARP8, PAXBP1, PBOV1, PCGF3, PCNX1, PCNX4, PDCD10, PDK4, PDS5B, PELI1, PIAS1, PIBF1, PICALM, PID1, PIGK, PIK3C2A, PIP4K2A, PITPNC1, PJA2, PKN2, PLAA, PLEKHA2, PMPCB, PNPT1, POLK, POM121, PPA2, PPIA, PPIP5K2, PPM1A, PPP1R2, PPP4R3A, PPP4R3B, PPTC7, PRAMEF1, PRAMEF15, PRAMEF5, PRKAB2, PRP4K, PRPF39, PRRC2C, PRSS3, PSMB1, PSMD12, PSME4, PTBP2, PTCD3, PTEN, PWP1, QRICH1, R3HCC1L, R3HDM1, RAB11FIP2, RAB18, RAB22A, RAB2A, RABGGTB, RAD50, RALGPS2, RANBP6, RANBP9, RBBP6, RBM14, RBMX, RCSD1, RELCH, RER1, REV1, RGL1, RICTOR, RIOK1, RIPK2, RLF, RMDN1, RNF13, RNF149, RNF7, RPS16, RPS25, RSBN1L, RSF1, RSRC2, S100Z, SAMTOR, SAR1A, SAV1, SBDS, SCAF4, SCPEP1, SEC62, SECISBP2, SEL1L, SELENOK, SERINC1, SESTD1, SETD1B, SETDB1, SF1, SFT2D2, SGPP1, SIAH1, SIGLEC9, SIK3, SIPA1L1, SLA2, SLAMF6, SLC12A6, SLC25A32, SLC30A1, SLC38A2, SLC66A3, SLC71A1, SLC71A2, SLC9A6, SLC9A8, SLFN13, SMG7, SMN1, SMURF2, SNAPC3, SNRPA1, SNX13, SNX2, SNX6, SOS2, SP100, SPEN, SPIN1, SPOPL, SRGAP2, SRPK2, SRSF10, SRSF11, SRSF2, SRSF3, SRSF5, SRSF6, SRSF9, ST8SIA4, STAM, STK26, STRAP, STT3B, STX7, STXBP5, SURF1, SYK, SYNE1, TAF13, TAF7, TANK, TARDBP, TAS2R46, TASOR, TBC1D3E, TBC1D5, TBC1D9, TBK1, TDRD7, TENT2, TET2, TEX10, TFG, TFRC, THUMPD3, TIPARP, TLK2, TLR6, TMED5, TMEM131, TMEM165, TMEM167B, TMEM230, TMEM260, TMEM33, TMEM87A, TMLHE, TMSB4Y, TOPORS, TOR1AIP1, TP53INP1, TPRKB, TRA2B, TRAK2, TRAPPC11, TRIM48, TRIM49B, TRPM7, TSPAN3, TTC14, TTC19, TUT7, TWF1, TXLNG, U2AF1, UBA6, UBE2B, UBE2D3, UBE4B, UBR2, UBXN2B, USF3, USP15, USP17L15, USP17L5, USP28, USP9X, USPL1, UTP18, VAV3, VEZF1, VPS13B, VPS13C, VPS37A, WARS1, WDR45B, WDR48, WDR49, WLS, WTAP, XCL2, XPO7, XPR1, XRN1, YTHDC1, YTHDF3, ZBTB44, ZCCHC2, ZCCHC7, ZDHHC21, ZEB2, ZFAND5, ZFAND6, ZFP36, ZFR, ZNF12, ZNF141, ZNF207, ZNF326, ZNF451, ZNF600, ZNF791, ZNF800, ZNF814, ZNF823, ZNHIT6, ZNRF2, ZXDA
